Paper: PMC3606365
Source: Rummagene, which extracts columns of genes from supplementary tables. Genes are given as human symbols even where the study used another organism, and not in the table's order.

Column: pone.0056609.s005.doc-0-List_of_48_Genes_used_in_the_Experiment
Caption: BioMark Instrument using the 48.48 nanoliter qPCR devices (Fluidigm Corporation, CA) as outlined in “**Methods S1**  Methylation sensitive restriction enzyme digestion. (DOC)  Click here for additional data file
Genes (8): ACTB BOLL BRCA1 CDX1 CTCFL H2AC11 SERPINI1 TERT

Column: pone.0056609.s005.doc-0-List_of_48_Genes_used_in_the_Experiment_1
Genes (8): ARMCX2 BAZ1A EFS LAMC2 NEUROG1 PGR RASSF1 SMAD3

Column: pone.0056609.s005.doc-0-List_of_48_Genes_used_in_the_Experiment_2
Genes (8): C3 CD24 CDKN2A DNAJA4 ESR1 HIC1 IGF2 TIMP1

Column: pone.0056609.s005.doc-0-List_of_48_Genes_used_in_the_Experiment_3
Genes (7): CALCA COL21A1 DCC FHL2 JUP KRT17 PIWIL4

Column: pone.0056609.s005.doc-0-List_of_48_Genes_used_in_the_Experiment_4
Genes (8): DLEC1 FMR1 GBP2 GNAS S100A9 SNRPN TACSTD2 TP53

Column: pone.0056609.s005.doc-0-List_of_48_Genes_used_in_the_Experiment_5
Genes (7): HSD17B4 IRF4 KL PTTG1 RARB SRGN STAT1

Column: pone.0056609.pdf-1-Unnamed_7
Genes (19): ACTB BAZ1A C3 CDX1 COL21A1 CTCFL DLEC1 GBP2 GNAS HIC1 HSD17B4 IRF4 JUP KL NEUROG1 RASSF1 S100A9 SRGN STAT1

Column: pone.0056609.pdf-3-Genesymbol
Genes (8): ACTB CDX1 DLEC1 GBP2 HIC1 KL S100A9 STAT1
